Gene lists read by software from the paper's tables and supplementary files (Rummagene). Names were converted to human gene symbols, whatever the organism studied; row order is not kept.

Genes (56): ADGRG1, AHI1, ALDH5A1, ALS2, AMPD2, ANK3, AP4M1, ARMC9, ASPM, CIT, CPAP, CRBN, ERCC8, FKTN, GALC, GJC2, GMPPB, HACE1, KATNB1, KCTD7, LAMB1, LINS1, MCOLN1, MOCS2, NT5C2, PARS2, PCDH12, PHGDH, PIGN, PIGT, PLA2G6, POMGNT1, POMT2, PPT1, PYCR2, RAB3GAP1, RELN, RNASEH2B, RNASEH2C, SIL1, SLC1A4, SRD5A3, ST3GAL5, SUCLA2, TBC1D20, TMEM138, TMEM237, TMEM67, TPP1, TSEN2, TSEN54, UBE3B, VPS13B, WDR62, WDR73, ZNF335
Column: 12920_2020_714_MOESM1_ESM.docx-1-Gene; 12920_2020_714_MOESM1_ESM.docx-3-Gene
Caption: set of criteria was used to determine the causal variant in each family (Section **S1**)  Additional file 1: Section S1. Methods. Section S2. Abbreviations. Figure S1. Flowchart of Phenome-Genome correlation analysis in SimulConsult® DDSS. Figure S2. SimulConsult® Summary of clinical features, family history and differential diagnosis (DD) before and after incorporation of patient genetic information. Figure S3. Pedigrees and patient features representing each group of clinical diagnosis. Figure S4. Distribution of number of clinical features per family from Table S1. Figure S5. Power analysis curves. Table S1. ACMG rank of variants and SimulConsult Decision Support Software output. Table S2. Clinical and imaging findings in 74 families that received prenatal diagnosis. Table S3. Detailed information on pathogenic variants, results of prenatal testing and pregnancy outcomes in 86 pregnancies that received amniocentesis. Table S4. Detailed phenotype on offspring from families in which fetus genotyped as affected according to prenatal diagnostic testing

Genes (55): ADGRG1, AHI1, ALDH5A1, ALS2, AMPD2, ANK3, AP4M1, ARMC9, ASPM, CIT, CPAP, CRBN, ERCC8, FKTN, GALC, GJC2, GMPPB, HACE1, KATNB1, KCTD7, LAMB1, LINS1, MCOLN1, MOCS2, NT5C2, PARS2, PCDH12, PHGDH, PIGN, PIGT, PLA2G6, POMGNT1, POMT2, PPT1, PYCR2, RAB3GAP1, RELN, RNASEH2B, RNASEH2C, SIL1, SLC1A4, SRD5A3, ST3GAL5, SUCLA2, TBC1D20, TMEM138, TMEM237, TMEM67, TSEN2, TSEN54, UBE3B, VPS13B, WDR62, WDR73, ZNF335
Column: 12920_2020_714_MOESM1_ESM.docx-2-Gene

Genes (7): AHI1, CIT, GJC2, KATNB1, PIGN, POMT2, SRD5A3
Column: 12920_2020_714_MOESM1_ESM.docx-4-Gene

Paper: PMC7218834
